Paper: PMC10710052
Source: Rummagene, which extracts columns of genes from supplementary tables. Genes are given as human symbols even where the study used another organism, and not in the table's order.

Column: pnas.2305775120.sd01.xlsx-AT_layer_interaction-Metadata_-_OLS_regression_run_in_limma_using_package_dream_Model_GE_AT_Layer_1_Subj_Age_numbder_of_cells_RIN_Dataset_overlap_dataset_n_84
Caption: Dataset S01 (XLSX)  Click here for additional data file
Genes (135): PNMA2, RPN2, PCDHB7, SLC5A11, CALR, BAZ2A, CHMP4B, PRAF2, MYO10, FAM8A1, SDCBP2, CHRM1, CLTB, SPG11, AFG3L2, TUBGCP6, RAB23, ZNF510, SELENOI, MCF2L, CFAP54, ELK1, SEC23B, ZCCHC17, FN3KRP, ZFP28, ZNF292, HACD4, BASP1, CLTA, CUL9, ABCG4, SCAMP1, ZNF226, CCDC82, MOXD1, UNC45A, CALM3, RAB11FIP3, SLC41A1, KANK2, EVI5L, PSMD3, MTDH, POLDIP3, TRIM8, AGO4, DNAH8, TSPOAP1, DBN1, TERF2, SVBP, DAB2IP, TLE2, CHN1, JUND, AP1G1, BAP1, MFSD6, RNF40, NRAS, URB1, PSMA2, CEP164, TMEM219, CEP83, APBA1, ATAD1, AAR2, MTRFR, OSTF1, U2AF2, LGALS3, BNIP1, MKLN1, SLC4A3, GOLGA3, ZNF414, PELP1, LAPTM4A, MARCHF7, ZSCAN18, IGSF9B, SPSB4, WSCD2, FOXG1, TCTN3, NCAPH2, ATP6V1H, ZFP90, CCNJ, CRACDL, PCSK1N, DRD2, NRXN1, ZZEF1, SH3PXD2A, FAM185A, BMPR1A, FMNL3, CCDC136, MAP1A, DPF1, RBM18, TMEM120B, PDZD4, ORMDL1, ADAMTS3, ZNF800, DTX2, ARL8B, ZBTB7A, CHD5, KMT2B, FXYD5, PIK3CA, VPS72, PLEKHA6, SKI, SLFN5, ZNF841, DLGAP3, LRP1B, CAMK2N1, PTER, PALM, ZNF512B, ZNF470, ZNF224, PPFIA4, ZNF493, STAT1, NTS, SEC24A, XPO4
